Gene lists read by software from the paper's tables and supplementary files (Rummagene). Names were converted to human gene symbols, whatever the organism studied; row order is not kept.

Genes (6): ADAM23, LIN28B, PEG10, ZDBF2, ZHX3, ZNF331
Column: 13148_2019_630_MOESM10_ESM.xlsx-Sheet1-Multivariant_linear_regression
Caption: seem to be associated to the expression of each gene were explored (Additional file **10**)  Multivariant analysis. Identification of factors/conditions that influence expression levels between IUGR and control placenta samples. (XLSX 12 kb)

Genes (28): AGBL3, AGO1, CMTM3, DCAF10, DNMT1, FAM149A, FAM174B, GLIS3, JMJD1C, LIN28B, MCCC1, MOCS1, N4BP2L1, OPCML, PAK1, R3HCC1, RHOBTB3, RNF141, SCIN, SH3BP2, ST8SIA1, TET3, THAP3, ZC3H12C, ZFAT, ZHX3, ZNF385D, ZNF396
Column: 13148_2019_630_MOESM6_ESM.xlsx-Sheet1-DMR
Caption: between the mean methylation levels for the IUGR group compared to controls (IUGR mean **6**)  Catalogue of outliers. Outliers identified using 1.5 IQR for placenta-specific imprinted DMRs using HM450k array dataset. (XLSX 12 kb)

Genes (35): ADAM23, AGO1, CMTM3, DIRAS3, DLK1, DNMT1, FAM50B, GET1, GLIS3, GRB10, IGF1R, IGF2, IGF2R, INPP5F, JMJD1C, L3MBTL1, LIN28B, MEST, MRPL19, NAA60, PEG10, PEG3, RB1, RHOBTB3, RPL19, SGCE, SLC67A1, SNRPN, SNU13, ZC3H12C, ZDBF2, ZFAT, ZHX3, ZNF331, ZNF597
Column: 13148_2019_630_MOESM2_ESM.xlsx-Expression_studies_-_primers-qRT-PCR_not_Fluidigm
Caption: the SNP base incorporated into the PCR product (for primer sequences, see Additional file **2**)  Details of the primers used for PCR amplifications in this study. (XLSX 27 kb)

Genes (31): ADAM23, AGBL3, AGO1, CMTM3, DCAF10, DNMT1, FAM149A, FAM174B, GLIS3, JMJD1C, LIN28B, MCCC1, MCTS2, MEST, MOCS1, N4BP2L1, PAK1, R3HCC1, RHOBTB3, SCIN, SH3BP2, SNU13, ST8SIA1, TET3, THAP3, ZC3H12C, ZDBF2, ZFAT, ZHX3, ZNF385D, ZNF396
Column: 13148_2019_630_MOESM2_ESM.xlsx-Methylation_studies_-_primers-Ubiquitous_DMRs_-_Pyrosequencing
Caption: the SNP base incorporated into the PCR product (for primer sequences, see Additional file **2**)  Details of the primers used for PCR amplifications in this study. (XLSX 27 kb)

Genes (7): ADAM23, GAPDH, LIN28B, MEST, SAT2, SNURF, ZDBF2
Column: 13148_2019_630_MOESM2_ESM.xlsx-ChIP_primers-Unnamed_0
Caption: the SNP base incorporated into the PCR product (for primer sequences, see Additional file **2**)  Details of the primers used for PCR amplifications in this study. (XLSX 27 kb)

Paper: PMC6390544
